Source: Rummagene, which extracts columns of genes from supplementary tables. Genes are given as human symbols even where the study used another organism, and not in the table's order.

Genes (10): ACE AFP CCL20 DKK1 GPC3 MDK PCSK9 SPP1 TIMP1 VEGFA
Column: jcm-10-00977.nxml--Biomarker
Caption: all of them are still in development, and only AFP has reached phase V (**Table 1**)  Promising minimally invasive biomarker candidates with links to virus-induced signaling (HBV, HCV) and predictive of liver fibrosis and HCC. Biomarker research is categorized into phases I–V [153]: phase V (evaluates the effect of the biomarker screening in the burden of the disease in the population), phase IV (prospective evaluation of the biomarker to assess its clinical performance), phase III (testing in patients before their diagnosis to determine the performance of the biomarker in detecting pre-clinical disease), phase II (testing in patients at high risk to determine the performance of the biomarker in distinguishing between patients with and without the disease), phase I (discovery of new biomarkers by investigating gene expression and protein levels in pathological tissue and patient samples)StatusAFPDCPM2BPGiMDKOPNAnnexin A2DKK1GPC3HSP-70PCSK9SCCATIMP-1Angiopoietin-2CCL20EndoglinVEGF

Paper: PMC7957739
